Paper: PMC9257312
Source: Rummagene, which extracts columns of genes from supplementary tables. Genes are given as human symbols even where the study used another organism, and not in the table's order.

Column: cbm-19-910.nxml--Pathologic_type
Caption: **Table 3**  Response of all patients to treatment based on PD-1 inhibitorsOSLPSSSUPSRMSCDSLMSCCSMPNST
Genes (5): HMBS IRF6 CCS TP63 MID1
